Paper: PMC10356717
Gene lists read by software from the paper's tables and supplementary files (Rummagene). Names were converted to human gene symbols, whatever the organism studied; row order is not kept.

Column: 43141_2023_532_MOESM1_ESM.xlsx-GSE8671-Gene_symbol
Caption: 20 DEGs from each dataset for their enrichment to understand their in-depth significance. The **Supplementary Data**  Additional file 1. Supplementary Data
Genes (17): TCN1 CDH3 CLDN2 DPEP1 ASCL2 KLK10 C2CD4A MSX2 SLCO1B3 DEFA6 CEMIP S100A2 MMP7 TACSTD2 FOXQ1 CHI3L1 MMP3

Column: 43141_2023_532_MOESM1_ESM.xlsx-GSE25071-Gene_symbol; 43141_2023_532_MOESM1_ESM.xlsx-GSE39582-Gene_symbol
Caption: 20 DEGs from each dataset for their enrichment to understand their in-depth significance. The **Supplementary Data**  Additional file 1. Supplementary Data
Genes (19): TACSTD2 MMP3 SPP1 INHBA MMP7 CDH3 SFRP4 KLK10 DPEP1 CLDN2 CXCL8 S100A9 SAA1 S100A8 REG1A UBD CXCL10 LY6G6D KRT23

Column: 43141_2023_532_MOESM1_ESM.xlsx-GSE41657-Gene_symbol
Caption: 20 DEGs from each dataset for their enrichment to understand their in-depth significance. The **Supplementary Data**  Additional file 1. Supplementary Data
Genes (19): CGB1 MMP3 KRT80 LRRC2 IRX5 FOXQ1 CLDN1 FABP6 PPP6R1 RBM22 CD86 KLK10 CA9 CABP7 MMP7 ATXN3L CEMIP RPA4 REG1A

Column: 43141_2023_532_MOESM1_ESM.xlsx-GSE62321-Gene_symbol
Caption: 20 DEGs from each dataset for their enrichment to understand their in-depth significance. The **Supplementary Data**  Additional file 1. Supplementary Data
Genes (16): FOXQ1 PSAT1 CTHRC1 SFTA2 CLDN2 BLACAT1 ASCL2 CLDN1 CDCA5 SLC6A6 ADAMTS2 INHBA DACH1 PABPC1L FAM3B EPHX4
